Paper: PMC13627726
Source: Rummagene, which extracts columns of genes from supplementary tables. Genes are given as human symbols even where the study used another organism, and not in the table's order.

Column: 44276_2026_250_MOESM2_ESM.docx-0-Marker
Genes (16): CD80, CD4, CD86, CTLA4, PTPRC, CD8A, CD14, AXL, FUT4, NCAM1, PMEL, LAG3, MRC1, CD163, CD274, CD68
